Paper: PMC6120236
Gene lists read by software from the paper's tables and supplementary files (Rummagene). Names were converted to human gene symbols, whatever the organism studied; row order is not kept.

Column: FEB4-8-1412.nxml--DiscoveRx_gene_symbol
Caption: DiscoverX, San Diego, CA, USA at a concentration of 50 μm of J‐31 and **2**  Kinase selectivity of J‐31 and J‐95 as assessed by DiscoveRx KINOMEscan ®J‐31AKT1ASK1AURKBBMPR1BBRAFBRKCAMK1CAMK2ACDK2CDKL2CLK1CSNK1DDAPK3DRAK2DYRK2EGFREPHA3EPHB4FESFGFR1GRK4HCKIKK‐betaIRAK4JAK2(JH1 domain‐catalytic)KITLCKMAP4K5MARK2MAST1MEK6MERTKMRCKANEK3p38‐alphaPAK4PCTK1PKAC‐alphaPKMYT1PLK2PRKCHPRKD1RSK1(Kin.Dom.1‐N‐terminal)RSK4(Kin.Dom.2‐C‐terminal)SGK3SLKSYKTAOK1TECTIE2TRKCTSSK1BULK1YANK1
Genes (48): EPHB4, PRKD1, FES, BRAF, TAOK1, PKMYT1, TEC, CDK2, SLK, CLK1, PAK4, MAP3K5, MAP2K6, MAP4K5, AKT1, CAMK1, NTRK3, FGFR1, HCK, EPHA3, PTK6, LCK, NEK3, STK17B, MERTK, ULK1, TEK, IRAK4, PLK2, DAPK3, CDKL2, MAST1, SGK3, EGFR, TSSK1B, CDC42BPA, PRKCH, CAMK2A, MARK2, CDK16, CSNK1D, DYRK2, SYK, GRK4, STK32A, KIT, BMPR1B, AURKB
